Paper: PMC3849560
Source: Rummagene, which extracts columns of genes from supplementary tables. Genes are given as human symbols even where the study used another organism, and not in the table's order.

Column: 1471-2350-14-98.nxml--Gene
Caption: 41 to 73 years across studies, with average BMI ranging from normal to obese (**2**)  Coded allele frequencies for glucose and insulin SNPs, stratified by racial/ethnic groupADCY5G6PC2GCKGCKRMADDMTNR1BSLC30A8TCF7L2IGF1
Genes (9): ADCY5 G6PC2 GCK GCKR IGF1 MADD MTNR1B SLC30A8 TCF7L2
